Source: Rummagene, which extracts columns of genes from supplementary tables. Genes are given as human symbols even where the study used another organism, and not in the table's order.

Genes (9): C5, C6, C9, C7, C12orf57, SUPT20H, C3, PLAC8, C4A
Column: 41467_2024_50374_MOESM1_ESM.pdf-39-Atom

Paper: PMC11258297
